Source: Rummagene, which extracts columns of genes from supplementary tables. Genes are given as human symbols even where the study used another organism, and not in the table's order.

Genes (9): ATP5PF, F10, F2, F3, F5, F7, F8, F9, SCN2A
Column: biomimetics-09-00021.nxml-Table_6-Result

Genes (10): ATP5PF, F10, F11, F12, F2, F3, F5, F7, F8, F9
Column: biomimetics-09-00021.nxml-Table_7-F

Genes (11): ATP5PF, F10, F11, F12, F2, F3, F5, F7, F8, F9, SCN2A
Column: biomimetics-09-00021.nxml-Table_8-Result

Paper: PMC11154476
